Paper: PMC4837098
Gene lists read by software from the paper's tables and supplementary files (Rummagene). Names were converted to human gene symbols, whatever the organism studied; row order is not kept.

Column: NIHMS713206-supplement-4.xlsx-Sheet1-Symbol
Caption: were differentially expressed in KRAS mutant tumors (p < 0.05 with a 1.5-fold change) (**Supplementary Table 2**)
Genes (43): AARD AHNAK2 AMOT APOBEC3B B3GNT3 B3GNT6 CLDN10 CLIC5 CLUL1 CYP24A1 DUSP4 DZIP1 EFHC2 ETV4 FAM177B FAM184A FERMT1 FRAS1 FUT3 FUT6 GALNT4 ITGB4 ITPKA LAMB3 LAMC2 MCOLN3 MMP1 MS4A15 PAEP PLAAT5 PLXNB3 RASGRF1 RBM11 RNF39 SACK1A SDR16C5 SLC10A2 SPRR1B TBX15 TNNC1 VEPH1 VGLL1 ZNF486

Column: NIHMS713206-supplement-5.xlsx-MR-MR_Gene_Name
Genes (92): AMOTL2 APOBEC3B ARF1 ARF4 ARFGEF1 ASPM AURKA BIRC5 BUB1 BUB1B BUB3 CBX7 CCNB1 CCNB2 CCNE2 CDC20 CDKN1C CDKN3 CENPA CENPF CENPU CEP55 CHRDL1 CKAP2 CKS2 CORO2A CTPS1 DLGAP5 DONSON DPP3 DST DTL ECM2 ECT2 EZH2 F3 FANCI FOXM1 GINS1 GPC3 GPRASP1 H2AX H2AZ1 HJURP HMGB3 HMMR JPT1 KIF11 KIF20A KIF23 KIF4A KPNA2 LAGE3 LEPR MAGI2 MAPK13 MCM2 MCM4 MELK MOB1A MRPL42 MT1M NCAPG NCBP1 NDC80 NEK2 NME1 NUP210 NUSAP1 PAFAH1B3 PBK PCLAF PCNA PDZD2 PPIF PRC1 RACGAP1 RAD51AP1 RRM2 SMC2 SMC4 SPP1 SQLE TIMELESS TK1 TOP2A TPX2 TTK UBE2C UBE2S ZWILCH ZWINT

Column: NIHMS713206-supplement-5.xlsx-NF-kB-NF-kB_Gene_Name
Genes (167): ABCC3 ADSS1 ALDH3A2 ANK3 ANXA9 AP1S2 ASB9 BCAT1 BIRC2 BIRC3 BMAL2 C1QTNF1 C3 CAMK1D CAPS CAT CCL2 CCL20 CCL5 CD47 CD83 CELSR2 CEP70 CLDN1 CLMN CORO2A COXFA4L3 CPS1 CRACDL CTSH CTSS CXCL1 CXCL2 CXCL3 CXCL8 CYLD DBP DEPTOR DHRS3 DMPK DNM1 DOCK11 EEF1A2 EPB41L1 ERAP2 ETS1 FGD6 FGF19 FNDC3B FOS G0S2 GADD45A GALM GBP1 GCH1 GFPT2 GJB2 GNAQ GPC1 GPNMB GPR176 GPSM2 GRAMD2A GRHL3 HLA-B HLA-C ICAM1 IDH1 IDH2 IFIH1 IFNLR1 IL23A IL32 IL6 IL6ST INHBA IRAK2 IRF1 ITGA2 ITGA5 ITGAM ITGAV ITPR2 JAG1 KLF4 LAMC2 LIMCH1 LTB LTBP3 LXN MACROD1 MAP2 MB21D2 MDK MMP9 MSI2 NAALADL2 NAV3 NEBL NFE2L3 NFKB1 NFKB2 NFKBIE NOTCH3 NT5E NUAK1 NUAK2 NUP153 OPTN OSBPL1A PADI2 PADI3 PALMD PAPPA PARP12 PARP8 PBX1 PC PDK3 PLAC8 PLAUR PLEK2 PPIF PPL PRKAA2 PRKCA PSMB8 PSMB9 PSME2 PTK7 PTX3 QKI RALGPS2 RANBP9 RBM47 RELB RNF128 ROBO1 ROR1 SCNN1A SERPINB8 SH2B3 SLC16A14 SLC2A6 SLC39A8 SLC9D1 SLITRK6 SMIM14 SNX13 SRCAP SRPX2 SYT12 SYTL1 SYTL2 TAP1 TAP2 TAPBP TLR2 TNFAIP3 TNFRSF9 TNIP1 TRAF1 TRAF3 TRIM2 UCP2 WNT7B ZMIZ2
